Source: Rummagene, which extracts columns of genes from supplementary tables. Genes are given as human symbols even where the study used another organism, and not in the table's order.

Genes (39): ABCA1 BLMH CCDC83 CLU CRYL1 CTNNA3 CTSD DAPK1 DBH ESR2 FMN2 FTO GREM2 GSTP1 HTR2A IL18 KHDRBS2 LRP1 LUZP2 MME MTHFR NAV2 NIT2 NR1H3 PEMT PICALM PPARD RANBP2 REST RFC3 RYR3 SERPINE1 SORL1 SP4 SRR TMEM106B TREML2 TTBK1 ZAP70
Column: BN2021-3359103.nxml--Region_or_closest_gene
Caption: gene regions of sixty-six SNP loci were shared in different stages of AD progression. **Table 4**  Shared significant SNPs in AD multitasking classification at p threshold of 0.05FMN2GREM2MTHFRRANBP2MIR4432HGZAP70NANaNIT2MMERESTLOC102724749; LOC105374976BTNL2; TSBP1-AS1TTBK1PPARDTREML2KHDRBS2EPHA1-AS1SERPINE1SP4TMEM106BCLUEIF3E; LOC105375704ABCA1; LOC105376196DBHABCA1DAPK1CTNNA3LOC105378340; CTNNA3PICALMSORL1CCDC83NAV2GSTP1CTSDIL18BDNF; BDNF-ASNR1H3LUZP2LRP1HTR2ARFC3CRYL1ESR2MIR4713HG; CYP19A1RYR3CYP19A1; MIR7973-1; MIR7973-2FTOBLMHSRRPEMT

Paper: PMC8298161
